Source: Rummagene, which extracts columns of genes from supplementary tables. Genes are given as human symbols even where the study used another organism, and not in the table's order.

Genes (16): LMNA TMEM43 RYR2 PKP2 FLNC JUP DSG2 DSC2 DES CTNNA3 DSP TGFB3 CDH2 TTN SCN5A PLN
Column: v1.xml-Table_1-Gene

Paper: PMC6871180
